Paper: PMC6563616
Source: Rummagene, which extracts columns of genes from supplementary tables. Genes are given as human symbols even where the study used another organism, and not in the table's order.

Column: 41388_2018_640_MOESM12_ESM.xlsx-Down-regulated_genes-Ensembl_gene_id
Caption: on gene expression with more than 1100 significantly downregulated and 1000 upregulated genes (see **Supplemental Dataset**)  Supplementary Dataset RNA seq
Genes (1016): AADAT, AAMP, ABCB7, ABCG4, ABHD11, ABHD14A, ABHD14B, ABHD17C, ABHD8, ABR, ACAN, ACAT1, ACAT2, ACBD4, ACOT1, ACOT2, ACOX3, ACP1, ACSM3, ACSS1, ACTB, ACTG1, ACTG2, ADA, ADAMTS14, ADAMTS7, ADCK1, ADCK2, ADGRB2, ADGRG2, ADIPOR2, ADISSP, ADORA1, ADRA2C, ADSS1, AGAP2, AGRN, AIF1L, AIP, AK4, AKT2, ALDH16A1, ALDH3B1, ALDH5A1, ALDH7A1, ALDOA, ALG9, AMH, ANAPC5, ANG, ANKRD37, ANKRD9, ANO8, ANTKMT, APEH, APH1A, APLP1, APOBEC3B, APOBEC3G, ARB2A, ARF5, ARFGAP2, ARHGAP24, ARHGEF19, ARHGEF25, ARL2, ARL4C, ARMC1, ARPIN, ARSD, ARSL, ART3, ARV1, ARVCF, ASB13, ASB2, ASF1B, ATG16L2, ATP10A, ATP2A3, ATP5ME, ATP8B3, ATP9A, ATPAF1, ATRAID, AUP1, AURKB, B3GALNT1, B4GALNT1, B4GALT1, B4GAT1, BARD1, BARX1, BATF2, BCAM, BCAR1, BCL3, BCL7C, BEND5, BLM, BLVRA, BLVRB, BMP7, BNIP3, BOC, BOK, BRD3, BRD3OS, BRI3BP, BUB1, C10orf95, C11orf71, C12orf57, C12orf75, C17orf58, C1QL1, C1QL4, C1R, C1RL, C1orf54, C21orf58, C22orf39, C2orf72, C6orf89, CA9, CABP1, CAMK2N2, CAMKK2, CAPG, CAPN3, CARMIL3, CASKIN1, CBR3, CBX6, CBX7, CCDC124, CCDC152, CCDC159, CCDC167, CCDC22, CCDC61, CCDC71, CCM2, CCNA2, CCNB1, CCNB2, CCS, CD40, CD70, CD74, CD79B, CD9, CD99, CDC25C, CDC42EP3, CDC45, CDCA4, CDCA5, CDCA7, CDH26, CDK1, CDK14, CDK5R2, CDR2L, CDT1, CELSR2, CENPA, CENPI, CENPM, CENPW, CEP15, CEP55, CERS1, CETN3, CFAP157, CFD, CGREF1, CHAF1B, CHCHD5, CHCHD6, CHRD, CHST1, CHST14, CITED1, CKMT1A, CKMT1B, CKS1B, CLCN4, CLEC11A, CLMB, CLN8, CLSTN1, CLYBL, CMTM6, CNFN, CNNM3, CNRIP1, COL6A1, COMMD1, COX18, COX8A, CPE, CPNE2, CPT2, CREB3L4, CRYBA4, CSPG5, CTLA4, CTPS2, CTSV, CXCL16, CYB561A3, CYB5B, CYFIP2, CYP2J2, CYSRT1, D2HGDH, DARS2, DAZAP2, DCAKD, DCLK1, DCST1, DCTPP1, DCXR, DDB2, DDX59, DDX60, DECR1, DECR2, DGCR6L, DGKQ, DHCR24, DHFR, DHFR2, DHODH, DHPS, DHX58, DIPK1C, DIPK2A, DIRAS1, DISP2, DLGAP5, DLL1, DLL3, DMBX1, DNAAF3, DNAAF5, DNAJB2, DNAJC22, DNAJC4, DNAJC9, DNPEP, DNPH1, DOK5, DPH6, DPM3, DPYSL3, DPYSL4, DSCC1, DSP, DTD1, DTL, DTYMK, DUT, DYNC1I1, DYSF, E2F1, EBF4, EBP, EBPL, ECH1, ECHDC3, ECI1, ECSIT, EDEM2, EEF2, EFCAB11, EFEMP2, EFHD1, EFNA3, EFNB3, EID2B, EIF2D, EIF3K, EIF5A, EIF5AL1, ELOVL2, ELOVL3, EMC10, EME1, EMID1, EML2, EMP3, ENTPD8, EPHA2, EPHB4, EPHX2, EPS8L1, ERAL1, ERFE, ERGIC3, ERH, ETFB, ETNK2, ETS1, EVA1A, EXO1, EXOSC5, EXOSC9, F2RL1, FABP7, FADS1, FADS2, FAHD2A, FAHD2B, FAM149B1, FAM171A1, FAM171A2, FAM174A, FAM20C, FAM216A, FANCC, FANCD2, FANCD2OS, FANCE, FANCG, FANCI, FARSA, FASTKD4, FBL, FBLN1, FBXL16, FBXO43, FBXO5, FBXO7, FDPS, FEM1A, FGFBP2, FGFBP3, FGFR1, FHL3, FIG4, FITM2, FKBP1B, FLNA, FNDC1, FNDC10, FOLH1, FOXF2, FRAT1, FSCN1, FSTL3, FTCDNL1, FXYD6, FYTTD1, FZD2, FZD5, GABRA5, GAL, GALK1, GALNT12, GAMT, GAPDHS, GAS1, GAS6, GASK1B, GFM1, GGH, GHDC, GINS1, GINS2, GJB1, GJD3, GLIPR2, GLRX2, GLTP, GLYCTK, GM2A, GNAL, GNAZ, GOLGA7B, GPC1, GPC2, GPC3, GPC6, GPM6B, GPR107, GPR176, GPR27, GPR3, GPS2, GPT2, GPX1, GRHPR, GSDMD, GTF2F2, GUSB, H1-0, H1-10, H2AJ, HACD1, HACD4, HACL2, HAPLN3, HAUS4, HCN3, HCRTR1, HDAC6, HDDC3, HDHD5, HEMK2, HERC6, HES2, HES4, HIBADH, HILPDA, HINT2, HK1, HLA-DPB1, HLA-DRA, HLA-DRB1, HLF, HLX, HMGN2, HNRNPAB, HOXA5, HPCA, HPGD, HROB, HS1BP3, HS3ST1, HSD11B2, HSD17B8, HSPBP1, IARS2, IBA57, ICA1, IDH2, IDH3B, IFI27L1, IFI44, IFIT1, IFIT2, IFIT3, IFITM1, IFITM3, IGFBP3, IGFBP6, IGSF8, IL15RA, IL16, IL17RD, IL17RE, IMPA2, IMPDH1, IMPDH2, INSIG1, INSIG2, INSM1, INSR, INTS15, ISG15, ISM1, ISM2, ISOC1, ISYNA1, ITPRIP, ITPRIPL2, JOSD2, JRK, KAT14, KCNAB2, KCNJ4, KCNK13, KCNK5, KCNN1, KCTD14, KDM1A, KHK, KIAA0040, KIAA0930, KIF26A, KIFC1, KIRREL2, LAMA5, LAMP1, LBR, LDAF1, LDHD, LGALSL, LHPP, LIG1, LINGO1, LLGL2, LMAN2, LMNTD2, LNPK, LPAR3, LRFN4, LRP11, LRP3, LRRC45, LRRC4B, LSM4, LSM5, LTBP1, LTBP4, LTO1, LYPD6, LYRM9, MACROD1, MAD2L1, MAGEE1, MAGEF1, MAOB, MAP2K6, MAPK1, MAPK11, MAPK3, MAPK8IP2, MATN3, MBLAC2, MBTPS2, MCM10, MCM2, MCM4, MCM5, MCUB, MDGA1, MED16, MEGF6, MEIOB, MELK, MELTF, MESD, MESP1, METRNL, METTL25B, MIF, MISP3, MLX, MMAB, MMGT1, MMS22L, MPND, MPP1, MPPE1, MPV17, MRFAP1L2, MRPL23, MRPL27, MRPL42, MRPS14, MRPS26, MSI1, MSMO1, MT1F, MTFP1, MTFR2, MTHFS, MXD3, MYB, MYDGF, MZT2A, N4BP3, NARS2, NBEAL2, NBN, NCAPG2, NCAPH, NDRG2, NDUFAF8, NDUFB8, NDUFS2, NDUFS6, NDUFS7, NDUFV1, NEIL2, NEU1, NEUROG2, NFYB, NHERF2, NHP2, NIF3L1, NIPAL3, NIPSNAP2, NIT2, NKX2-4, NLGN2, NLRC5, NLRX1, NME4, NNMT, NNT, NOL3, NOXA1, NPB, NPTN, NREP, NRM, NSG1, NSMCE1, NSMCE4A, NSMF, NTHL1, NTN1, NTRK2, NUDCD3, NUDT1, NUDT8, NUF2, NUP37, NXPH4, NYAP1, OAS3, OBSL1, OCA2, OIP5, OLFM2, OLFML2A, OPRL1, OR2W3, ORAI3, ORC6, OSBPL5, P2RY11, P3H3, PACC1, PAFAH1B3, PALD1, PALM, PAOX, PAQR4, PARP10, PARP12, PARPBP, PARVB, PBK, PCCB, PCIF1, PCK2, PCLAF, PCNA, PCSK2, PDLIM4, PDZD4, PDZRN3, PERM1, PEX12, PEX39, PEX7, PFKL, PGAP2, PGGHG, PHF2, PHF7, PHLDA3, PHYH, PIGN, PIGU, PIGV, PIGZ, PIM3, PITPNM1, PIWIL2, PKMYT1, PKN1, PLA2G6, PLCL2, PLEKHA3, PLEKHJ1, PLEKHN1, PLIN3, PLK1, PLP2, PLPP1, PLPP2, PLS1, PLSCR1, PMCH, PNPLA4, POC1A, POLA2, POLD1, POLD2, POLE2, POLG, POMGNT2, POU3F1, PPIH, PPM1J, PPM1N, PPP1CA, PPP1CC, PPP1R14C, PPP1R3F, PPP2R3B, PPTC7, PRC1, PRDM13, PRDM5, PRDM8, PRELID1, PRELID2, PRIMPOL, PRMT1, PRMT2, PROCR, PRSS16, PRUNE1, PSCA, PSMB10, PSMB8, PSMB9, PSME1, PTDSS1, PTGES2, PTGR3, PTK7, PTP4A3, PTPMT1, PTPRU, PTRH1, PTTG1, PXMP2, PXMP4, PYCARD, PYCR2, PYM1, QDPR, QSOX2, QTGAL, RAB1B, RAB26, RAB27A, RAB27B, RAB38, RAB3A, RAC3, RAD23A, RAD51, RAD51C, RAD54L, RAMP2, RAN, RAPGEF3, RASD2, RCCD1, REEP2, REEP6, RETSAT, REX1BD, REXO5, RFC3, RFC4, RFT1, RGS19, RHBDL3, RHOA, RIMKLA, RIMS3, RLBP1, RMI2, RMND5B, RNASEH2A, RNF122, RNF126, RNF187, RNF220, RNH1, ROGDI, ROPN1, RPL10A, RPL15, RPL17, RPL39L, RPP25L, RPS3, RPS6KA1, RPS6KA4, RPS6KL1, RSAD1, RTBDN, RTL8C, RTN2, RTN4RL2, RWDD2B, SAAL1, SAC3D1, SAMD13, SAYSD1, SCD, SCD5, SCGB1D2, SCML2, SCN4B, SDHAF1, SDHAF4, SDSL, SEMA3F, SEPTIN3, SERINC2, SERPINB6, SERPINF1, SGSH, SHISAL1, SIVA1, SKA1, SKA3, SKIDA1, SLAMF9, SLC16A13, SLC17A7, SLC19A1, SLC22A31, SLC24A1, SLC25A1, SLC25A10, SLC25A13, SLC25A30, SLC27A3, SLC29A1, SLC29A4, SLC33A2, SLC35A1, SLC35B2, SLC35E3, SLC36A4, SLC37A4, SLC39A1, SLC44A3, SLC45A3, SLC47A1, SLC48A1, SLC66A2, SLC66A3, SLC67A1, SLC8A1, SLC9B1, SLCO4A1, SMC2, SMIM10, SMKR1, SMO, SMPD3, SMPDL3B, SMS, SNCA, SNCB, SNRPD2, SNTA1, SNX17, SOX18, SPATA20, SPC25, SPEG, SPIN4, SPIRE2, SPOP, SRSF2, ST3GAL5, ST6GALNAC2, ST7, ST8SIA4, STAM, STARD10, STARD4, STAT5B, STEAP3, STING1, STK32C, STK39, STMN3, STOML1, STOX1, SUCLG2, SUMO3, SYCE2, SYNE3, SYNGR3, SYP, SYT17, TAFA5, TAGLN2, TAP2, TARBP1, TARS2, TBCD, TCF15, TCF19, TCTN2, TEAD4, TECR, TEDC2, TELO2, TERT, TESMIN, TGFB1I1, THEM6, THG1L, TIMM21, TK1, TKFC, TM4SF1, TM7SF2, TMCO4, TMEM101, TMEM120A, TMEM129, TMEM134, TMEM145, TMEM14C, TMEM164, TMEM168, TMEM170A, TMEM177, TMEM187, TMEM205, TMEM218, TMEM245, TMEM255B, TMEM35B, TMEM42, TMEM44, TMEM51, TMEM53, TMEM54, TMEM80, TMEM86B, TMEM8B, TMEM98, TMLHE, TMPRSS13, TMPRSS5, TMSB15A, TMTC4, TNFRSF21, TNNT1, TOMM20, TOP1MT, TOR2A, TOR3A, TOX, TP53I13, TPBG, TPBGL, TPI1, TRADD, TRAIP, TRAPPC2L, TRAPPC6A, TRIM65, TRIM7, TRIP13, TRIR, TRPC1, TSG101, TSPAN17, TSPAN4, TTC5, TTF2, TTK, TTLL12, TUBA1A, TUBA1B, TUSC1, TXNDC16, TXNL4A, TXNRD3, TYMS, TYR, TYSND1, UBA3, UBA7, UBE2S, UBE2T, UCN, UFSP1, ULBP2, UNC45A, UNC5B, UPK1A, UPRT, USP13, USP22, VAMP3, VAMP5, VAMP8, VARS1, VASH2, VAV3, VEGFB, VPS35L, VRK1, WDR1, WDR4, WDR54, WDR6, WNT5A, WNT6, WRAP73, WWOX, XRCC3, YBX2, YIPF5, ZBED1, ZBTB42, ZDHHC24, ZFYVE28, ZMYND15, ZNF395, ZNF575, ZNF738, ZNF771, ZNF853, ZWINT

Column: 41388_2018_640_MOESM12_ESM.xlsx-Down-regulated_genes-Gene_name
Caption: on gene expression with more than 1100 significantly downregulated and 1000 upregulated genes (see **Supplemental Dataset**)  Supplementary Dataset RNA seq
Genes (1024): AADAT, AAMP, ABCB7, ABCG4, ABHD11, ABHD14A, ABHD14B, ABHD17C, ABHD8, ABR, ACAN, ACAT1, ACAT2, ACBD4, ACOT1, ACOT2, ACOX3, ACP1, ACSM3, ACSS1, ACTB, ACTG1, ACTG2, ADA, ADAMTS14, ADAMTS7, ADCK1, ADCK2, ADGRB2, ADGRG2, ADIPOR2, ADISSP, ADORA1, ADRA2C, ADSS1, AGAP2, AGRN, AIF1L, AIP, AK4, AKT2, ALDH16A1, ALDH3B1, ALDH5A1, ALDH7A1, ALDOA, ALG9, AMH, ANAPC5, ANG, ANKRD37, ANKRD9, ANO8, ANTKMT, APEH, APH1A, APLP1, APOBEC3B, APOBEC3G, ARB2A, ARF5, ARFGAP2, ARHGAP24, ARHGEF19, ARHGEF25, ARL2, ARL4C, ARMC1, ARSD, ARSL, ART3, ARV1, ARVCF, ASB13, ASB2, ASF1B, ATG16L2, ATP10A, ATP2A3, ATP5ME, ATP8B3, ATP9A, ATPAF1, ATRAID, AUP1, AURKB, B3GALNT1, B4GALNT1, B4GALT1, BARD1, BARX1, BATF2, BCAM, BCAR1, BCL3, BCL7C, BEND5, BLM, BLVRA, BLVRB, BMP7, BNIP3, BOC, BOK, BRD3, BRD3OS, BRI3BP, BUB1, C10orf95, C11orf71, C12orf57, C12orf75, C17orf58, C1QL1, C1QL4, C1R, C1RL, C1orf54, C21orf58, C22orf39, C2orf72, C6orf89, CA9, CABP1, CAMK2N2, CAMKK2, CAPG, CAPN3, CARMIL3, CASKIN1, CBR3, CBX6, CBX7, CCDC124, CCDC152, CCDC159, CCDC167, CCDC22, CCDC61, CCDC71, CCM2, CCNA2, CCNB1, CCNB2, CCS, CD40, CD70, CD74, CD79B, CD9, CD99, CDC25C, CDC42EP3, CDC45, CDCA4, CDCA5, CDCA7, CDH26, CDK1, CDK14, CDK5R2, CDR2L, CDT1, CELSR2, CENPA, CENPI, CENPM, CENPW, CEP15, CEP55, CERS1, CETN3, CFAP157, CFD, CGREF1, CHAF1B, CHCHD5, CHCHD6, CHRD, CHST1, CHST14, CITED1, CKMT1A, CKMT1B, CKS1B, CLCN4, CLEC11A, CLMB, CLN8, CLSTN1, CLYBL, CMTM6, CNFN, CNNM3, CNRIP1, COL6A1, COMMD1, COX18, COX8A, CPE, CPNE2, CPT2, CREB3L4, CRYBA4, CSPG5, CTLA4, CTPS2, CTSV, CXCL16, CYB561A3, CYB5B, CYFIP2, CYP2J2, CYSRT1, D2HGDH, DARS2, DAZAP2, DCAKD, DCLK1, DCST1, DCTPP1, DCXR, DDB2, DDX59, DDX60, DECR1, DECR2, DGCR6L, DGKQ, DHCR24, DHFR, DHFR2, DHODH, DHPS, DHX58, DIPK1C, DIPK2A, DIRAS1, DISP2, DLGAP5, DLL1, DLL3, DMBX1, DNAAF3, DNAAF5, DNAJB2, DNAJC22, DNAJC4, DNAJC9, DNPEP, DNPH1, DOK5, DPH6, DPM3, DPYSL3, DPYSL4, DSCC1, DSP, DTD1, DTL, DTYMK, DUT, DYNC1I1, DYSF, E2F1, EBF4, EBP, EBPL, ECH1, ECHDC3, ECI1, ECSIT, EDEM2, EEF2, EFCAB11, EFEMP2, EFHD1, EFNA3, EFNB3, EID2B, EIF2D, EIF3K, EIF5A, EIF5AL1, ELOVL2, ELOVL3, EMC10, EME1, EMID1, EML2, EMP3, ENTPD8, EPHA2, EPHB4, EPHX2, EPS8L1, ERAL1, ERFE, ERGIC3, ERH, ETFB, ETNK2, ETS1, EVA1A, EXO1, EXOSC5, EXOSC9, F2RL1, FABP7, FADS1, FADS2, FAHD2A, FAHD2B, FAM149B1, FAM171A1, FAM171A2, FAM174A, FAM20C, FAM216A, FANCC, FANCD2, FANCD2OS, FANCE, FANCG, FANCI, FARSA, FASTKD4, FBL, FBLN1, FBXL16, FBXO43, FBXO5, FBXO7, FDPS, FEM1A, FGFBP2, FGFBP3, FGFR1, FHL3, FIG4, FITM2, FKBP1B, FLNA, FNDC1, FNDC10, FOLH1, FOXF2, FRAT1, FSCN1, FSTL3, FTCDNL1, FXYD6, FYTTD1, FZD2, FZD5, GABRA5, GAL, GALK1, GALNT12, GAMT, GAPDHS, GAS1, GAS6, GASK1B, GFM1, GGH, GHDC, GINS1, GINS2, GJB1, GJD3, GLIPR2, GLRX2, GLTP, GLYCTK, GM2A, GNAL, GNAZ, GOLGA7B, GPC1, GPC2, GPC3, GPC6, GPM6B, GPR107, GPR176, GPR27, GPR3, GPS2, GPT2, GPX1, GRHPR, GSDMD, GTF2F2, GUSB, H1-0, H1-10, H2AJ, H2BC9, HACD1, HACD4, HACL2, HAPLN3, HAUS4, HCN3, HCRTR1, HDAC6, HDDC3, HDHD5, HEMK2, HERC6, HES2, HES4, HIBADH, HILPDA, HINT2, HK1, HLA-DPB1, HLA-DRA, HLA-DRB1, HLF, HLX, HMGN2, HNRNPAB, HOXA5, HPCA, HPGD, HROB, HS1BP3, HS3ST1, HSD11B2, HSD17B8, HSPBP1, IARS2, IBA57, ICA1, IDH2, IDH3B, IFI27L1, IFI44, IFIT1, IFIT2, IFIT3, IFITM1, IFITM3, IGFBP3, IGFBP6, IGSF8, IL15RA, IL16, IL17RD, IL17RE, IMPA2, IMPDH1, IMPDH2, INSIG1, INSIG2, INSM1, INSR, INTS15, ISG15, ISM1, ISM2, ISOC1, ISYNA1, ITPRIP, ITPRIPL2, JOSD2, JRK, KCNAB2, KCNJ4, KCNK13, KCNK5, KCNN1, KCTD14, KDM1A, KHK, KIAA0040, KIAA0930, KIF26A, KIFC1, KIRREL2, KLHL23, LAMA5, LAMP1, LBR, LDAF1, LDHD, LGALSL, LHPP, LIG1, LINGO1, LLGL2, LMAN2, LMNTD2, LNPK, LPAR3, LRFN4, LRP11, LRP3, LRRC3, LRRC45, LRRC4B, LSM4, LSM5, LTBP1, LTBP4, LTO1, LYPD6, LYRM9, MACROD1, MAD2L1, MAGEE1, MAGEF1, MAOB, MAP2K6, MAPK1, MAPK11, MAPK3, MAPK8IP2, MATN3, MBLAC2, MBTPS2, MCM10, MCM2, MCM4, MCM5, MCUB, MDGA1, MED16, MEGF6, MEIOB, MELK, MELTF, MESD, MESP1, METRNL, METTL25B, MIF, MLX, MMAB, MMGT1, MMS22L, MPND, MPP1, MPPE1, MPV17, MRM1, MRPL23, MRPL27, MRPL42, MRPL45, MRPS14, MRPS26, MSI1, MSMO1, MT-ATP6, MT-CO2, MT-CO3, MT1F, MTFP1, MTFR2, MTHFS, MXD3, MYB, MYDGF, MZT2A, N4BP3, NARS2, NBEAL2, NBN, NCAPG2, NCAPH, NDRG2, NDUFAF8, NDUFB8, NDUFS2, NDUFS6, NDUFS7, NDUFV1, NEIL2, NEU1, NEUROG2, NFYB, NHERF2, NHP2, NIF3L1, NIPAL3, NIPSNAP2, NIT2, NKX2-4, NLGN2, NLRC5, NLRX1, NME4, NNMT, NNT, NOL3, NOXA1, NPB, NPTN, NREP, NRM, NSG1, NSMCE1, NSMCE4A, NSMF, NTHL1, NTN1, NTRK2, NUDCD3, NUDT1, NUDT8, NUF2, NUP37, NXPH4, NYAP1, OAS3, OBSL1, OCA2, OIP5, OLFM2, OLFML2A, OPRL1, OR2W3, ORAI3, ORC6, OSBPL5, P2RY11, P3H3, PACC1, PAFAH1B3, PALD1, PALM, PAOX, PAQR4, PARP10, PARP12, PARPBP, PARVB, PBK, PCCB, PCIF1, PCK2, PCLAF, PCNA, PCSK2, PDE10A, PDK3, PDLIM4, PDZD4, PDZRN3, PERM1, PEX12, PEX39, PEX7, PFKL, PGAP2, PGGHG, PHF2, PHF7, PHLDA3, PHYH, PIGN, PIGU, PIGV, PIGZ, PIM3, PITPNM1, PIWIL2, PKMYT1, PKN1, PLA2G6, PLCL2, PLEKHA3, PLEKHJ1, PLEKHN1, PLIN3, PLK1, PLP2, PLPP1, PLPP2, PLS1, PLSCR1, PMCH, PNPLA4, POC1A, POLA2, POLD1, POLD2, POLE2, POLG, POMGNT2, POU3F1, PPIH, PPM1J, PPM1N, PPP1CA, PPP1CC, PPP1R14C, PPP1R3F, PPP2R3B, PPTC7, PRC1, PRDM13, PRDM5, PRDM8, PRELID1, PRELID2, PRIMPOL, PRMT1, PRMT2, PROCR, PRSS16, PRUNE1, PSCA, PSMB10, PSMB8, PSMB9, PSME1, PTDSS1, PTGES2, PTGR3, PTK7, PTP4A3, PTPMT1, PTPRU, PTRH1, PTTG1, PXMP2, PXMP4, PYCARD, PYCR2, PYM1, QDPR, QSOX2, QTGAL, RAB1B, RAB26, RAB27A, RAB27B, RAB38, RAB3A, RAC3, RAD23A, RAD51, RAD51C, RAD54L, RAMP2, RAN, RAPGEF3, RASD2, RCC1L, RCCD1, RDM1, REEP2, REEP6, RETSAT, REX1BD, RFC3, RFC4, RFT1, RGS19, RHBDL3, RHOA, RIMKLA, RIMS3, RLBP1, RMI2, RMND5B, RNASEH2A, RNF122, RNF126, RNF187, RNF220, RNH1, ROGDI, ROPN1, RPL10A, RPL15, RPL17, RPL39L, RPP25L, RPS3, RPS6KA1, RPS6KA4, RPS6KL1, RSAD1, RTBDN, RTL8C, RTN2, RTN4RL2, RWDD2B, SAAL1, SAC3D1, SAMD13, SAYSD1, SCD, SCD5, SCGB1D2, SCML2, SCN4B, SDHAF1, SDHAF4, SDSL, SEMA3F, SERINC2, SERPINB6, SERPINF1, SGSH, SHISAL1, SIVA1, SKA1, SKA3, SKIDA1, SLAMF9, SLC16A13, SLC17A7, SLC19A1, SLC22A31, SLC24A1, SLC25A1, SLC25A10, SLC25A13, SLC25A30, SLC27A3, SLC29A1, SLC29A4, SLC33A2, SLC35A1, SLC35B2, SLC35E3, SLC36A4, SLC37A4, SLC39A1, SLC44A3, SLC45A3, SLC47A1, SLC48A1, SLC66A2, SLC66A3, SLC67A1, SLC8A1, SLC9B1, SLCO4A1, SMC2, SMIM10, SMKR1, SMO, SMPD3, SMPDL3B, SMS, SNCA, SNCB, SNRPD2, SNTA1, SNX17, SOX18, SPATA20, SPC25, SPEG, SPIN4, SPIRE2, SPOP, SRSF2, ST3GAL5, ST6GALNAC2, ST7, ST8SIA4, STAM, STARD10, STARD4, STAT5B, STEAP3, STING1, STK32C, STK39, STMN3, STOML1, STOX1, SUCLG2, SUMO3, SYCE2, SYNE3, SYNGR3, SYP, SYT17, TAFA5, TAGLN2, TAP2, TARBP1, TARS2, TBCD, TCF15, TCF19, TCTN2, TEAD4, TECR, TEDC2, TELO2, TERT, TESMIN, TGFB1I1, THEM6, THG1L, TIMM21, TK1, TKFC, TM4SF1, TM7SF2, TMCO4, TMEM101, TMEM120A, TMEM129, TMEM134, TMEM145, TMEM14C, TMEM164, TMEM168, TMEM170A, TMEM177, TMEM185A, TMEM187, TMEM205, TMEM218, TMEM245, TMEM255B, TMEM35B, TMEM42, TMEM44, TMEM51, TMEM53, TMEM54, TMEM80, TMEM86B, TMEM8B, TMEM98, TMLHE, TMPRSS13, TMPRSS5, TMSB15A, TMTC4, TNFRSF21, TNNT1, TOMM20, TOP1MT, TOR2A, TOR3A, TOX, TP53I13, TPBG, TPBGL, TPI1, TRADD, TRAIP, TRAPPC2L, TRAPPC6A, TRIM65, TRIM7, TRIP13, TRIR, TRPC1, TSG101, TSPAN17, TSPAN4, TTC5, TTF2, TTK, TTLL12, TUBA1A, TUBA1B, TUBGCP5, TUSC1, TXNDC16, TXNL4A, TXNRD3, TYMS, TYR, TYSND1, UBA3, UBA7, UBE2S, UBE2T, UCN, UFSP1, ULBP2, UNC45A, UNC5B, UPK1A, UPRT, USP13, USP22, VAMP3, VAMP5, VAMP8, VARS1, VASH2, VAV3, VEGFB, VPS35L, VRK1, WDR1, WDR4, WDR54, WDR6, WNT5A, WNT6, WRAP73, WWOX, XRCC3, YBX2, YIPF5, ZBED1, ZBTB42, ZDHHC24, ZFYVE28, ZMYND15, ZNF395, ZNF575, ZNF595, ZNF738, ZNF771, ZNF853, ZWINT

Column: 41388_2018_640_MOESM12_ESM.xlsx-Up-regulated_genes-Ensembl_gene_id
Caption: on gene expression with more than 1100 significantly downregulated and 1000 upregulated genes (see **Supplemental Dataset**)  Supplementary Dataset RNA seq
Genes (747): AAK1, ABAT, ABCA1, ABCA4, ABCB5, ABHD4, ABL2, ACE2, ACOT12, ACSL4, ACTN2, ADAM12, ADAM17, ADAM19, ADAM23, ADAM32, ADAMTSL3, AFF2, AGAP6, AKAP13, AKAP19, AKR1B10, AKT3, ALPK3, AMOT, AMOTL2, AMPD3, AMZ1, ANKH, ANKRD1, ANKRD11, ANKRD50, ANO2, AP5Z1, APBB1, APC, AQP1, AR, ARFGEF3, ARHGAP20, ARHGAP21, ARHGAP28, ARHGAP30, ARHGAP32, ARHGAP42, ARID4A, ARID4B, ARID5B, ARRDC3, ATF3, ATOSA, ATOSB, ATP13A3, ATP13A4, ATP6V0D2, ATP6V1E2, ATP8A1, ATXN1, ATXN1L, AVIL, B3GALT1, B3GALT5, B3GAT1, B4GALT5, BAAT, BACH1, BAZ2B, BBOF1, BBS5, BCAT1, BCL2, BCL6, BCL9L, BFSP1, BICDL1, BMX, BOD1L1, BRAF, BRPF3, BTAF1, BTBD19, BTG2, C16orf46, C17orf67, C1S, C20orf204, C2orf66, C3AR1, C4orf54, C5orf47, CAB39L, CAMK2A, CAPRIN2, CASP3, CASQ2, CATSPER2, CBLB, CCDC141, CCDC146, CCDC149, CCDC186, CCDC62, CCDC70, CCDC93, CCL20, CCN1, CCN2, CCN3, CCNT2, CCSER2, CD14, CD274, CD5L, CDC14A, CDH19, CDH2, CDK6, CDKL5, CDKN2AIP, CDKN2B, CDRT4, CELF2, CEMIP2, CENPP, CEP19, CEP295NL, CEP85L, CFAP161, CFAP43, CFAP53, CFAP54, CFP, CHAC1, CHD2, CHD7, CHI3L2, CHRNA1, CHRNA6, CLSTN2, CMYA5, CNTF, COL11A1, COL11A2, COL12A1, COL15A1, COL1A2, COL22A1, COL25A1, COL4A1, COL4A2, COL5A2, COL6A3, COL6A5, COL7A1, COLQ, CORT, COX7C, CPB2, CPD, CPEB2, CREBRF, CRYAB, CSAD, CSRNP1, CTH, CTNNA2, CTNNAL1, CTSG, CUBN, CYP1A1, CYP2E1, CYSLTR1, DAAM1, DAPK2, DCAF4L1, DCAF5, DCBLD2, DDIT3, DDR2, DENND2D, DGKI, DICER1, DIO2, DLC1, DLG4, DLGAP1, DLX1, DLX2, DLX5, DNAH6, DNAH9, DNAI1, DNAI3, DNAJB4, DNAJB9, DNAJC6, DNHD1, DNM3, DOCK2, DOCK4, DOK1, DPH3, DRP2, DUSP16, DYDC2, DYRK2, ECE1, EEA1, EEIG1, EFCAB13, EGR2, EID3, EIF4E2, ELF3, ELOVL4, ELSPBP1, EML6, ENC1, ENPP1, ENPP2, ENPP5, ENTHD1, EPC2, EPHB1, EPHB3, ERRFI1, ESR1, ETV3, EVI2B, EVI5, F3, FABP3, FAM13B, FAM167A, FAM222B, FAM3C, FAM78B, FAT2, FBXL13, FBXW10, FBXW10B, FBXW7, FCER1G, FGF1, FGF7, FIGN, FKBP5, FLACC1, FLRT3, FLVCR2, FMN2, FNDC3A, FNDC3B, FNIP1, FNIP2, FREM1, FREM2, FST, FTCD, FYB1, G3BP2, G6PC2, GABARAPL1, GABPB2, GABRR1, GABRR2, GADD45B, GADL1, GAL3ST4, GALNT1, GALNT10, GALNT16, GALNT3, GALNT7, GAN, GARIN1A, GBF1, GCNT2, GCNT3, GID4, GLB1L3, GLCCI1, GNPTAB, GOLGB1, GPAT3, GPATCH2, GPR158, GPR35, GPR39, GPR63, GPR84, GRB14, GREB1L, GRIK2, GRIN2B, GRK5, GRM1, GSG1, GULP1, GXYLT1, GZF1, HBE1, HECTD2, HEG1, HEY2, HHLA1, HIVEP3, HKDC1, HMGA2, HMOX1, HOXA1, HOXD1, HSD17B3, HSD3B2, HSPA1L, HSPA4L, HSPA6, HSPH1, HYCC2, ICAM1, ICE1, IGF2BP1, IGF2BP3, IGFN1, IGSF22, IL1RAP, IL24, IL7R, INHBE, IPPK, ITGA4, ITGA5, ITGB3, ITGB8, ITIH6, ITK, ITPR1, KALRN, KATNAL2, KAZALD1, KBTBD8, KCNAB1, KCNC3, KCNH8, KCNJ13, KCNK3, KCNQ4, KDM3A, KDM6A, KDM6B, KEL, KIAA0232, KIF6, KITLG, KLF7, KLHL28, KLHL32, KLHL41, KLRG1, KMT2C, KRAS, LAMA2, LAMA4, LBH, LCOR, LGALS12, LIMA1, LIMK1, LIPH, LMOD3, LNP1, LOC400499, LOXL3, LRATD1, LRGUK, LRIG1, LRIG3, LRP2BP, LRRTM1, LTF, LUZP1, LUZP4, LYG1, LYZ, LZTFL1, MAB21L3, MACROD2, MAF, MAGEA10, MAGI1, MAP1A, MAP3K14, MAP3K9, MAP7D2, MAPK6, MBL2, MBTD1, MCFD2, MCTS2, ME3, MED13L, MEGF10, MEX3C, MFAP3L, MGAM2, MGAT4B, MGLL, MICB, MINAR1, MISFA, MLC1, MMP15, MMP8, MPZ, MRGPRX4, MRPL53, MRPS6, MTF2, MTMR9, MTUS1, MUC19, MUC7, MXD1, MXD4, MYOM1, MYORG, N4BP2L1, NAA60, NABP1, NACC2, NCAM2, NCEH1, NCKAP5, NCOA1, NECTIN3, NEK10, NES, NFAT5, NFKBIB, NGFR, NHLH1, NID1, NIPAL1, NKAIN4, NLRP3, NOL4L, NOTCH2, NPL, NR6A1, NRIP1, NRP1, NSD3, NT5E, NUAK2, OGA, OGT, ONECUT2, OR51B5, OSBP2, OSBPL8, PAEP, PAPPA2, PCDH1, PCDH17, PCLO, PCSK5, PCSK6, PDE3B, PDZD8, PEAK1, PER1, PGCKA1, PGM2L1, PHACTR2, PHACTR4, PHEX, PHLDB1, PIK3R1, PILRB, PITPNM2, PITPNM3, PKD2L2, PLA2G15, PLAG1, PLAUR, PLCB4, PLCH1, PLCL1, PLEKHA4, PLEKHA7, PLEKHM1, PLK3, PLOD1, PLPP3, PLXND1, PMP2, PNLIPRP3, PNRC2, POLN, POLR3G, POU2F2, PPM1L, PPP1R9A, PPP2R1B, PRICKLE2, PRKAB2, PRKG1, PRR4, PRR5L, PRRG4, PRTG, PSD3, PTBP2, PTPN13, PTPN4, PTPRZ1, PWWP3B, RAB15, RAB30, RAB31, RABL2A, RALGPS2, RALYL, RAPGEF2, RARRES2, RASA2, RASAL2, RASEF, RASGRF1, RASGRP3, RASL10A, RASL11B, RBAK, RBBP8NL, RC3H1, RELN, REST, RGPD5, RGPD8, RGS1, RHOBTB3, RIC1, RICTOR, RLF, RNF150, RNF38, ROPN1L, RSPH4A, RTL9, RUBCNL, S100A16, S100B, SACS, SALL1, SAMTOR, SAXO2, SCARB2, SCGB3A2, SEC24D, SEL1L, SEL1L3, SELENON, SELPLG, SEMA3A, SEMA6D, SEMA7A, SENP2, SERPINB8, SERPINE1, SERTAD2, SESN2, SESN3, SETBP1, SGPP2, SH3RF1, SHROOM4, SIK3, SIPA1L2, SKIL, SLAMF7, SLC12A7, SLC12A8, SLC16A6, SLC17A5, SLC18B1, SLC20A1, SLC23A3, SLC25A44, SLC26A4, SLC2A10, SLC2A11, SLC38A2, SLC4A4, SLC5A9, SLC6A13, SLC9A6, SLCO2B1, SLITRK2, SLMAP, SMIM31, SMPD1, SMURF2, SNAI1, SNAP23, SNRPN, SNX16, SORCS3, SORT1, SOS1, SOX5, SOX8, SP140, SPACA3, SPARC, SPATA2, SPATA31G1, SPEN, SPINK1, SPINK5, SPOCD1, SPOCK3, SPRING1, SPTBN5, SPTY2D1, STIM2, STK35, STK40, STRA6, STS, STX4, SUCO, SULF1, SULT1B1, SULT1C2, SYNE1, SYNJ1, SYT11, SYT14, SYT6, SYT7, TAF7L, TAFA3, TARS3, TBX3, TBXAS1, TCN1, TDRD3, TEC, TEKT5, TENM3, TENT5C, TET3, TEX14, TEX50, TFAP2E, TFEB, TGFA, TGFBI, TGFBR3, THBS1, THEM4, TIGD7, TIMP2, TIPARP, TLE4, TLR10, TMED5, TMEM212, TMEM232, TMEM255A, TMEM86A, TMSB15B, TNFSF4, TNIK, TNRC6A, TOM1L2, TOX2, TRAF1, TRAM2, TRIM16, TRIM22, TRIM36, TRIM38, TRIM9, TRMT9B, TRNP1, TRPM3, TSPYL2, TUBB1, TULP3, TXK, TXNL4B, UBN2, ULBP3, UNC5C, UNC5CL, UNC80, UPF2, USH2A, USP38, USP49, USP6NL, VAMP7, VCPKMT, VMAC, WASF1, WIPF2, WWTR1, XDH, YOD1, YPEL2, ZBTB37, ZBTB40, ZC3H11D, ZCCHC14, ZCCHC18, ZDHHC2, ZDHHC20, ZEB2, ZFAND2A, ZFHX3, ZFHX4, ZHX1, ZNF148, ZNF189, ZNF253, ZNF267, ZNF275, ZNF335, ZNF37A, ZNF432, ZNF462, ZNF605, ZNF621, ZNF644, ZNF654, ZNF700, ZNF728, ZNF773, ZNF778, ZNF790, ZNF804A, ZNF805, ZNF81, ZNF841, ZNFX1, ZSCAN30

Column: 41388_2018_640_MOESM12_ESM.xlsx-Up-regulated_genes-Gene_name
Caption: on gene expression with more than 1100 significantly downregulated and 1000 upregulated genes (see **Supplemental Dataset**)  Supplementary Dataset RNA seq
Genes (748): AAK1, ABAT, ABCA1, ABCA4, ABCB5, ABHD4, ABL2, ACE2, ACOT12, ACSL4, ACTN2, ADAM12, ADAM17, ADAM19, ADAM23, ADAM32, ADAMTSL3, AFF2, AGAP6, AKAP13, AKAP19, AKR1B10, AKT3, ALPK3, AMOT, AMOTL2, AMPD3, AMZ1, ANKH, ANKRD1, ANKRD11, ANKRD50, ANO2, AP5Z1, APBB1, APC, AQP1, AR, ARFGEF3, ARHGAP20, ARHGAP21, ARHGAP28, ARHGAP30, ARHGAP32, ARHGAP42, ARID4A, ARID4B, ARID5B, ARRDC3, ATF3, ATOSA, ATOSB, ATP13A3, ATP13A4, ATP6V0D2, ATP6V1E2, ATP8A1, ATXN1, ATXN1L, AVIL, B3GALT1, B3GALT5, B3GAT1, B4GALT5, BAAT, BACH1, BAZ2B, BBOF1, BBS5, BCAT1, BCL2, BCL6, BCL9L, BFSP1, BICDL1, BMX, BOD1L1, BRAF, BRPF3, BTAF1, BTBD19, BTG2, C16orf46, C17orf67, C1S, C20orf204, C2orf66, C3AR1, C5orf47, CAB39L, CAMK2A, CAPRIN2, CASP3, CASQ2, CATSPER2, CBLB, CCDC141, CCDC146, CCDC149, CCDC186, CCDC62, CCDC70, CCDC93, CCL18, CCL20, CCL3, CCN1, CCN2, CCNT2, CCSER2, CD14, CD274, CD5L, CDC14A, CDH19, CDH2, CDK6, CDKL5, CDKN2AIP, CDKN2B, CDRT4, CELF2, CEMIP2, CENPP, CEP19, CEP85L, CFAP161, CFAP43, CFAP53, CFAP54, CFP, CHAC1, CHD2, CHD7, CHI3L2, CHRNA1, CHRNA6, CLSTN2, CMYA5, CNTF, COL11A1, COL11A2, COL12A1, COL15A1, COL1A2, COL22A1, COL25A1, COL4A1, COL4A2, COL5A2, COL6A3, COL6A5, COL7A1, COLQ, CORT, COX7C, CPB2, CPD, CPEB2, CREBRF, CRYAB, CSAD, CSRNP1, CTH, CTNNA2, CTNNAL1, CTSG, CUBN, CYP1A1, CYP2E1, CYSLTR1, DAAM1, DAPK2, DCAF4L1, DCAF5, DCBLD2, DDIT3, DDR2, DENND2D, DGKI, DGKK, DICER1, DIO2, DLC1, DLG4, DLGAP1, DLX1, DLX2, DLX5, DNAH6, DNAH9, DNAI1, DNAI3, DNAJB4, DNAJB9, DNAJC6, DNHD1, DNM3, DOCK2, DOCK4, DOK1, DPH3, DRP2, DUSP16, DYDC2, DYRK2, ECE1, EEA1, EEIG1, EFCAB13, EGR2, EID3, EIF4E2, ELF3, ELOVL4, ELSPBP1, EML6, ENC1, ENPP1, ENPP2, ENPP5, ENTHD1, EPC2, EPHB1, EPHB3, ERRFI1, ESR1, ETV3, EVI2B, EVI5, F3, FABP3, FAM13B, FAM167A, FAM222B, FAM3C, FAM78B, FAT2, FBXL13, FBXW10, FBXW10B, FBXW7, FCER1G, FGF1, FGF7, FIGN, FKBP5, FLACC1, FLRT3, FLVCR2, FMN2, FNDC3A, FNDC3B, FNIP1, FNIP2, FREM1, FREM2, FST, FTCD, FYB1, G3BP2, G6PC2, GABARAPL1, GABPB2, GABRR1, GABRR2, GADD45B, GADL1, GAL3ST4, GALNT1, GALNT10, GALNT16, GALNT3, GALNT7, GAN, GARIN1A, GBF1, GCNT2, GCNT3, GID4, GLB1L3, GLCCI1, GNPTAB, GOLGB1, GPATCH2, GPR158, GPR35, GPR39, GPR63, GPR84, GRB14, GREB1L, GRIK2, GRIN2B, GRK5, GRM1, GSG1, GULP1, GXYLT1, GZF1, HBE1, HECTD2, HEG1, HEY2, HHLA1, HIVEP3, HKDC1, HMGA2, HMOX1, HOXA1, HOXD1, HSD17B3, HSD3B2, HSPA1L, HSPA4L, HSPA6, HSPH1, HYCC2, ICAM1, ICE1, IGF2BP1, IGF2BP3, IGFN1, IGSF22, IL1RAP, IL24, IL7R, INHBE, IPPK, ITGA4, ITGA5, ITGB3, ITGB8, ITIH6, ITK, ITPR1, KALRN, KATNAL2, KAZALD1, KBTBD8, KCNAB1, KCNC3, KCNH8, KCNJ13, KCNK3, KCNQ4, KDM3A, KDM6A, KDM6B, KEL, KIAA0232, KIF6, KITLG, KLF7, KLHL28, KLHL32, KLHL41, KLRG1, KMT2C, KRAS, LAMA2, LAMA4, LBH, LCOR, LGALS12, LIMA1, LIMK1, LIPH, LMOD3, LNP1, LOXL3, LRATD1, LRGUK, LRIG1, LRIG3, LRP2BP, LRRTM1, LTF, LUZP1, LUZP4, LYG1, LYZ, LZTFL1, MAB21L3, MACROD2, MAF, MAGEA10, MAGI1, MAP1A, MAP3K14, MAP3K9, MAP7D2, MAPK6, MBL2, MBTD1, MCFD2, ME3, MED13L, MEGF10, MEX3C, MFAP3L, MGAT4B, MGLL, MICB, MINAR1, MISFA, MLC1, MMP15, MMP8, MPZ, MRGPRX4, MRPL53, MRPS6, MTF2, MTMR9, MTUS1, MUC19, MUC7, MXD1, MXD4, MYOM1, MYORG, N4BP2L1, NAA60, NABP1, NACC2, NBPF11, NBPF20, NBPF9, NCAM2, NCEH1, NCKAP5, NCOA1, NECTIN3, NEK10, NES, NFAT5, NFKBIB, NGFR, NHLH1, NID1, NIPAL1, NKAIN4, NLRP3, NOL4L, NOTCH2, NPL, NR6A1, NRIP1, NRP1, NSD3, NT5E, NUAK2, OGA, OGT, ONECUT2, OSBP2, OSBPL8, OTUD7B, PAEP, PAPPA2, PCDH1, PCDH17, PCLO, PCSK5, PCSK6, PDE3B, PDZD8, PEAK1, PER1, PGCKA1, PGM2L1, PHACTR2, PHACTR4, PHEX, PHLDB1, PIK3R1, PILRB, PITPNM2, PITPNM3, PKD2L2, PLA2G15, PLAG1, PLAUR, PLCB4, PLCH1, PLCL1, PLEKHA4, PLEKHA7, PLEKHM1, PLK3, PLOD1, PLPP3, PLXND1, PMP2, PNLIPRP3, PNRC2, POLN, POLR3G, POU2F2, PPM1L, PPP1R9A, PPP2R1B, PRAG1, PRICKLE2, PRKAB2, PRKG1, PRR4, PRR5L, PRRG4, PRTG, PSD3, PTBP2, PTPN13, PTPN4, PTPRZ1, PWWP3B, RAB15, RAB30, RAB31, RABL2A, RALGPS2, RALYL, RAPGEF2, RARRES2, RASA2, RASAL2, RASEF, RASGRF1, RASGRP3, RASL10A, RASL11B, RBAK, RBBP8NL, RC3H1, RELN, REST, RGPD5, RGPD8, RGS1, RHOBTB3, RIC1, RICTOR, RLF, RNF150, RNF38, ROPN1L, RSPH4A, RTL9, RUBCNL, S100A16, S100B, SACS, SALL1, SAMTOR, SAXO2, SCARB2, SCGB3A2, SEC24D, SEL1L, SEL1L3, SELENON, SELPLG, SEMA3A, SEMA6D, SEMA7A, SENP2, SERPINB8, SERPINE1, SERTAD2, SESN2, SESN3, SETBP1, SGPP2, SH3RF1, SHROOM4, SIK3, SIPA1L2, SKIL, SLAMF7, SLC12A7, SLC12A8, SLC16A6, SLC17A5, SLC18B1, SLC20A1, SLC23A3, SLC25A44, SLC26A4, SLC2A10, SLC2A11, SLC38A2, SLC4A4, SLC5A9, SLC6A13, SLC9A6, SLCO2B1, SLITRK2, SLMAP, SMPD1, SMURF2, SNAI1, SNAP23, SNRPN, SNX16, SNX2, SORCS3, SORT1, SOS1, SOX5, SOX8, SP140, SPACA3, SPARC, SPATA2, SPATA31G1, SPATA9, SPEN, SPINK1, SPINK5, SPOCD1, SPOCK3, SPRING1, SPTBN5, SPTY2D1, STIM2, STK35, STK40, STRA6, STS, STX4, SUCO, SULF1, SULT1B1, SULT1C2, SYNE1, SYNJ1, SYT11, SYT14, SYT6, SYT7, TAF7L, TAFA3, TARS3, TBX3, TBXAS1, TCN1, TDRD3, TEC, TEKT5, TENM3, TENT5C, TET3, TEX14, TFAP2E, TFEB, TGFA, TGFBI, TGFBR3, THBS1, THEM4, TIGD7, TIMP2, TIPARP, TLE4, TLR10, TMED5, TMEM212, TMEM232, TMEM255A, TMEM86A, TMSB15B, TNFSF4, TNIK, TNRC6A, TOM1L2, TOX2, TRAF1, TRAM2, TRIM16, TRIM22, TRIM36, TRIM38, TRIM9, TRMT9B, TRNP1, TRPM3, TSPYL2, TUBB1, TULP3, TXK, TXNL4B, UBN2, ULBP3, UNC5C, UNC5CL, UNC80, UPF2, USH2A, USP38, USP49, USP6NL, VAMP7, VCPKMT, VMAC, WASF1, WIPF2, WWTR1, XDH, YOD1, YPEL2, ZBTB37, ZBTB40, ZC3H11D, ZCCHC14, ZCCHC18, ZDHHC2, ZDHHC20, ZEB2, ZFAND2A, ZFHX3, ZFHX4, ZHX1, ZNF117, ZNF148, ZNF189, ZNF253, ZNF267, ZNF275, ZNF335, ZNF37A, ZNF432, ZNF462, ZNF605, ZNF621, ZNF644, ZNF654, ZNF700, ZNF728, ZNF773, ZNF778, ZNF790, ZNF804A, ZNF805, ZNF81, ZNF841, ZNFX1, ZSCAN30
